Paper: PMC7422481
Source: Rummagene, which extracts columns of genes from supplementary tables. Genes are given as human symbols even where the study used another organism, and not in the table's order.

Column: CMMM2020-5046315.nxml--The_subdataset; CMMM2020-5046315.nxml--Datasets
Caption: adapt to more complex scenarios. The experimental results are shown in Tables 6 and **7**  Experimental results based on transfer learning algorithms with 15% noise in the source domainD1D2D3D4D5D6D7D8
Genes (5): ACKR2 DIO2 DIO3 MAB21L3 UBA7
